Source: Rummagene, which extracts columns of genes from supplementary tables. Genes are given as human symbols even where the study used another organism, and not in the table's order.

Genes (6): CXCL8 GAPDH ICAM1 IL1A IL1B IL6
Column: v1.xml-Table_1-Gene

Paper: PMC13708139
